Paper: PMC9499523
Source: Rummagene, which extracts columns of genes from supplementary tables. Genes are given as human symbols even where the study used another organism, and not in the table's order.

Column: pnas.2205691119.sd01.xlsx-Sheet1-Protein1; pnas.2205691119.sd01.xlsx-Sheet1-Protein2
Genes (5): DPY30, KMT2A, WDR5, RBBP5, ASH2L
